Paper: PMC126869
Source: Rummagene, which extracts columns of genes from supplementary tables. Genes are given as human symbols even where the study used another organism, and not in the table's order.

Column: gb-2002-3-9-research0044.nxml--Sense
Caption: (10 out of 217 of our candidates) between our results and the literature (Table **5**)  Subset of 217 candidates for overlapping transcription previously described in the literatureNUMA1G10HDLBPHAPB4FLJ10055CGI-96VTI2THRALRMPAROM
Genes (37): POLR1G, GNAS, RFPL3, WT1, IGF2R, IGF2, FGF2, THRA, KCNQ1, KLHL1, EIF2S1, SMAD5, MCM3AP, TP53, PTGER1, SRSF2, COPG2, MRPL27, HOXA11, DLX1, ST7, RFPL1, SURF2, HSPA1B, MYB, MYC, MBP, DLX6, SLC67A1, MSX1, MYCN, GNRH1, MATN4, PMCH, COL1A1, MKRN3, TNFRSF17

Column: gb-2002-3-9-research0044.nxml--Sense_gene
Genes (6): CDC14B, ARG2, IL18BP, HDLBP, PMCH, NR1D1

Column: gb-2002-3-9-research0044.nxml--Antisense_gene_or_homolog
Genes (7): NUMA1, PARPBP, HDLBP, RRP7A, IRAG2, THRA, VTI1B
